Paper: PMC9225150
Gene lists read by software from the paper's tables and supplementary files (Rummagene). Names were converted to human gene symbols, whatever the organism studied; row order is not kept.

Column: Table2.XLSX-Inhibited-Gene_Names
Caption: Click here for additional data file
Genes (8): ACAA1 ABCF2 SRM SQSTM1 PLAUR UPP1 PCLAF LAMP2

Column: Table2.XLSX-Upregulated-Gene_Names
Caption: Click here for additional data file
Genes (19): G6PD HLA-B ACADM PALLD BLMH FSCN1 CRYAB FKBP1A ZFP36L1 LAMP1 H1-1 LRRC20 RBP1 SLC25A4 CALB2 ACAT2 GCA OXCT1 MYOF

Column: Table2.XLSX-Upregulated_Rescued-Gene_Names
Caption: Click here for additional data file
Genes (8): H1-1 SLC25A4 CALB2 RBP1 ZFP36L1 ACAT2 G6PD PALLD

Column: Table4.XLSX-GeneMania_Input-GeneID
Caption: Click here for additional data file
Genes (60): DHX16 OGFR PPP1R2B MFAP1 CHMP2B NUCKS1 CHAMP1 SRRM1 CDCA8 PPP1R2 LIG1 PRCC TBC1D2B EXOSC9 DDX20 EPB41L2 EZHIP SSB PPP6R3 HIRIP3 CDK1 DNAJC1 KDM5C NOL8 KTN1 SRPK2 CNOT12 RBM15 SRRM2 RABL6 EPN2 NOP58 FOXK1 RTN4 DIDO1 KDM5D DKC1 RELL1 AHNAK RFC1 HUWE1 MAP1A PTPN14 CDK2 ASAP1 KRI1 EIF5B RNF113A NOP56 SMARCAD1 RPRD2 CDK3 NEXN MYO18A ABCF1 EIF3CL FNBP1L IWS1 TCOF1 EIF3C

Column: Table4.XLSX-GeneMania_Network-Organism_H_sapiens
Caption: Click here for additional data file
Genes (62): CCNB1 KDM5C CCNE1 IWS1 SRPK2 PRCC DHX16 ABCF1 EPB41L2 CDK1 RFC1 PPP1R2C TCOF1 KIAA1671 SMARCAD1 FNBP1L DKC1 CNOT12 RTN4 CCNC EXOSC9 HUWE1 KTN1 OGFR FBL NOP56 SRRM2 KDM5D LIG1 CSNK2A1 RELT SSB MYO18A NOP58 PRPF38A CSNK2B RNF113A RRBP1 RBM15 OGFRL1 TOP2A RELL2 DIDO1 EIF3C EIF5B CCNB2 CDK3 CKS1B CKS2 CDCA8 EIF3A CSNK2A2 DDX20 CDK2 RPRD2 CCNA2 PPP6R3 PPP1R2 SRRM1 NOL8 PRPF8 MFAP1

Column: Table4.XLSX-GeneMania_Network-Unnamed_1
Caption: Click here for additional data file
Genes (74): CNOT12 PRCC FOXK1 RELL1 CCNB1 CCNB2 KRI1 DHX16 MYO18A DKC1 LIG1 TOP2A NOP58 CKS2 MFAP1 OGFRL1 NOP56 OGFR EIF3A ASAP1 NEXN PPP6R3 NOL8 SSB SRPK2 CDK2 CDK3 RPRD2 HUWE1 KTN1 NUCKS1 PRPF8 RABL6 RFC1 RTN4 ABCF1 TCOF1 CHAMP1 DDX20 PTPN14 PPP1R2B CCNA2 EXOSC9 CSNK2B CDCA8 TBC1D2B SMARCAD1 CCNE1 IWS1 RBM15 EIF3CL CCNC EIF5B RNF113A PPP1R2 AHNAK SRRM2 FNBP1L MAP1A EZHIP DNAJC1 KDM5D EPB41L2 FBL SRRM1 EPN2 CSNK2A1 RELL2 DIDO1 KDM5C EIF3C CDK1 HIRIP3 CHMP2B

Column: Table1.XLSX-All_Sites-Gene_Names
Caption: Click here for additional data file
Genes (1394): ARMCX3 PLA2G4A DDX24 GPATCH8 CDC42EP3 NEIL2 DHX16 BAIAP2 PHIP SPTBN1 USP35 AMBRA1 GIT1 EEF1D PIGM CLTA HNRNPD DTX3L PYCR2 TRIM56 PCYT1A PRKAR2B EMB NCOR1 SMC3 PTPN12 KIF4A EIF4A3 TRIM16 USP8 MCM6 RERE RELL1 UIMC1 LRRFIP2 FAM234B AFF4 STK10 ARK2N NELFA SRFBP1 RETREG2 PGGT1B UBXN7 CTPS1 NFIA BRD2 ZNF185 SNIP1 TMEM94 GATAD2A USP1 PTMA CCDC6 FAM171A1 NOP58 PHKB FXR2 SNRNP200 ATF2 CAPZA1 SRSF8 CUBN PRPF31 ARFGEF2 MPP7 DOP1A NEO1 ATP1A4 BABAM1 TOMM34 MTUS1 VPS4B PSIP1 IBTK LMNB2 PDAP1 FOXO1 PDIA6 GPATCH2 SYNPO KMT2A CEP170B VAMP4 KIF18B ATN1 CHD3 ANAPC2 GORASP2 SP100 PTPN23 BOP1 FBXW8 CIC MAPK3 SLC16A1 DNAJC17 TBC1D10B ERBB2 DLGAP5 CCDC9B TPR CHMP3 TOX4 ABCF3 ZNF395 MAST2 AHCTF1 STX4 ZC3H14 PARN MYO18A CLK1 EPN2 SRSF9 ZDHHC5 PCBP1 PALLD PTGES3 PARD6B CLNS1A PDLIM2 MAGEA4 FUNDC2 USP16 ARRB1 AKAP13 NAGK MTOR NUCKS1 INO80B RNF4 SRSF6 PI4KB DAXX SPDYE4 MAP2 ADNP FAT3 SQSTM1 DSN1 PFKP CCNY TTN NASP ATP13A3 PURB HNRNPK ZC3H13 ARHGEF17 SIPA1 TRIOBP TBC1D1 CCNL1 SLC12A4 NIFK PHC2 POGZ NUP85 POLR2A PNISR CCDC25 NELFB SF1 SP110 PDS5B ELF1 ZC3H18 MRGBP REPS1 FOXK1 MFSD6 UBE2V1 IRF2BP2 OGA CCND2 C6 DNAH14 AKT1S1 EPB41L3 AFDN MINK1 SGO1 LARP1 NEMF CLSPN SCN1A CHMP2B NIPBL PCCA NUP188 PPP1R9B BAZ2A PRPF6 PAXBP1 XPO4 TAF7 VIRMA ADAM7 TOE1 FAM193A CFAP44 CERS4 MICALL2 GPN1 LIG1 PRKAB2 DIS3L2 KLC2 DBNL ZMYM2 PAXX PSMD1 IARS1 PPP1R13L SERBP1 EI24 TRA2A BAG3 SSRP1 CDV3 USP20 RRM2 CDYL SPATS2L RNF139 PATJ TMEM87A SRRM2 ZHX1 RBM5 ZCRB1 WAC SOWAHC FNBP1L KPNA2 BUD13 NBAS MBD2 SP4 SAAL1 MKI67 ARHGEF11 CAMK2D KRR1 KAT7 BLVRB RMDN3 ARHGEF26 RPRD2 APOB EPS15L1 BOD1L1 TIAM1 HMGCS1 WRAP53 DOCK5 WDR44 FITM2 THOC1 UPF1 WNK1 MYOCD DCP1A CD44 CNTN4 SMARCA4 SIRT2 ACACA CTR9 USP6NL NOP2 HECTD1 DEK RSRC2 SEMG1 CEP170 DMD PDS5A TMEM184B YEATS2 CFL1 PBDC1 BAZ1B RABL6 EXOC1 TMEM31 HSPD1 CDS2 EZHIP RRP1B SNTB2 DDX55 STARD3NL MARCKSL1 EHBP1 ELFN2 HMG20A SUZ12 PPIP5K2 NEK9 SCAF8 ILF3 EPB41L2 TMBIM1 UBR4 SLC20A2 RPLP2 USP24 SCARF2 ESCO2 KIF1B PHLDB2 MAP4 TMPRSS11B CSTF2 FUBP1 SENP3 CEP131 DNAJC1 KIF23 SPG21 LYN ZNF385C RPTOR CST8 TOP1 MATR3 NAP1L1 ZNF608 BBS10 ZNF830 SIN3A DUS3L PRR12 WDR20 SERINC1 ZNF316 EDC3 TCOF1 TRIP10 NAP1L4 IGF2R CASC3 SRPK2 DFFA STPG2 WDCP MTCL1 KANSL1 PRPF40A KRI1 AKAP5 KIF13B TSLIG2 DCP1B NDC80 GPATCH2L SART1 RBPJ CARHSP1 CDCA5 TDRD15 SEC16A JAK3 MELK MFAP1 FARP1 CNOT12 CHTF18 CDC20 EIF4ENIF1 CDC42BPG CDK12 CTU2 HOMER3 CHCHD3 MED1 CD2AP MAP2K2 DKC1 SH3KBP1 TLR10 ASAP1 RRP15 RBM7 RBM8A NUP88 ATF7IP PDCL UBL7 RAD54B PLEKHA5 TRAF3IP2 HTATSF1 HDAC2 RAVER1 PRPF38B SHTN1 LRWD1 PWWP2A ZBTB10 RALGPS2 CSDC2 CPSF7 NDRG3 TOPORS SGPP1 KMT2D KTN1 CCDC9 INTS1 PAN2 SDE2 TFPT RBMX2 TAF6 ARHGEF16 PTPN1 SAMHD1 LMNA APBB2 TOM1 WTAP ALKBH5 ERCC8 RBM17 SCRIB TPI1 ITGAV PGAM1 GEMIN5 NXF1 SOS1 HUWE1 EIF5B RBL1 REEP4 CHMP7 IRS1 YBX3 POLA2 NFIC TRPT1 SSB RBM39 STRIP1 TMX2 DYNC1LI2 KHDC4 MLIP SMARCC1 FXR1 CCNYL1 SKA3 NSFL1C RNPEP PPAN CHAF1A AP3D1 ZFC3H1 NOLC1 TBC1D4 CTNNA1 PIK3C2A ATF7 COIL SLC4A1AP GOLGA4 FOXK2 CIRSR RSL1D1 HDAC1 RBMX EIF2S2 CCDC82 NOP14 ILRUN ZC3H15 MAPK1IP1L FNBP4 GYS1 OGFR MICALL1 DLG5 BRAT1 VIM GOLGA5 SIRT1 MAGED2 SCAF1 SLC7A6OS NEXMIF NIBAN2 C2CD5 SFSWAP TOP2A HNRNPA1 PAK2 NCAN FCRL3 PPP1R12A FBXL13 PUM1 PNN ARVCF DNMT1 CFP DDX47 PLEKHF1 SCAF11 TJAP1 PHF8 AKAP8 MON1A PHF21A LIMCH1 COPA ADD1 KLF6 MYBBP1A ADD3 ABCF1 CAP1 HP1BP3 CFTR CHLSN ZC3HC1 ZNF106 MED12L BRAF FRMD6 HNRNPA2B1 TLN2 MISP HDGFL2 CEP43 CGN DBN1 EPS15 DDB2 ADCY8 DDX51 HNRNPH1 PAICS PDCD4 ETV6 POLD3 FMNL1 IDI2 FRMD4A MRTFA BCLAF1 EIF2A GBF1 NOP56 MAP3K7 PLEKHG3 RYBP NOL8 FKBP4 DNAAF6 CLASP1 EML3 HMGB2 DSTN NDRG1 COBLL1 MROH2A MAPT ADAMTS15 KLC4 CCDC88A TCP1 WAPL SAFB2 GPHN PSEN1 LAYN C2CD4C SRSF11 GFPT1 HSF1 FLNC RBBP6 U2AF2 LAT2 CHERP FNDC3A PHF10 BACC1 ZNF384 AP3B1 PGM3 DGKH PDLIM4 TUBA1C MAP1A HJURP YBX1 TACC2 SVIL RFC1 NOB1 KIAA1143 PYGO2 ARHGEF10 SMG1 STUB1 VPS18 TESMIN USO1 VDAC2 TRIM37 MYH14 NRBP1 EDC4 PSME1 PRCC ARHGAP17 SOCS6 PATZ1 PPP6R3 FLNA C9orf78 PLCD3 BACH1 HDAC7 SUB1 EPRS1 RAD23B PEG3 AATF MCM3 CCDC43 ASXL1 ZNF710 UNG UBA1 SUSD2 MARK2 NMNAT1 ANKS1A NCOR2 DNTTIP2 CTNND1 RNF6 PMS2 DENND4C MACF1 CHAMP1 ARHGAP5 LEO1 SEC22B TERF2IP SPTAN1 TLK1 GIGYF1 JADE3 DPYSL3 NHERF1 RAPGEF6 STT3B SAP30 CLK2 BACH2 TRMT1 ACBD5 THUMPD1 LATS1 PABIR1 HCFC1 CCDC30 INCENP SSH1 GTF2F1 GINS4 DYNC1H1 HIRIP3 ZRANB2 PRPF38A ZHX3 DNAJC5 PKM MAPK1 RO60 RRP9 ATXN2L HEATR6 SETX WBP11 MYH10 IRF6 CSNK1A1 NUDC SF3A1 EPS8L2 KIF11 THRAP3 RAD51AP1 DNPH1 STK11IP CREBRF CLIP1 JUN MIDEAS MTF1 BTK GTF3C2 NFKB2 CEP41 ANKS3 CIBAR1 LEMD3 SGTB MAX RCOR1 NUMA1 LPAR4 CBARP DIDO1 RB1CC1 DDX41 NRDC CAMSAP2 FAM114A1 NIN NRXN3 PLEKHG2 TOMM70 MYO9B PHF6 PARD3 NKTR MIMS1 STAU1 SBNO1 C1orf198 PUM2 EIF3G TGS1 MTDH BHLHE40 PHF14 AGFG1 EXOSC7 AHNAK RAB34 ZNF148 TSC1 POLR2C PELP1 USP39 PUS1 ERCC5 PKN2 AMMECR1L EP400 HNRNPC MCM3AP SNW1 TOMM20 CMTR1 UBE2O FNTA POP1 LARP7 EXOSC9 MECP2 MON1B CANX DMTN SLC26A6 CRYBG2 WDR55 RBM33 DNAH7 CNNM4 PPFIA1 QSER1 TNRC18 MTFR1L NHSL3 CDK13 SEPTIN9 TJP1 YAP1 PTPN3 BIN1 ZSCAN32 CCDC86 EP300 BTNL9 PTPN14 OTUD4 MPRIP RPA1 RANBP2 SRRM1 CEP104 CYP2C19 MAP3K20 ENTPD1 TOP2B ABLIM1 PABIR2 EEF1B2 RAPGEF1 PPP1R18 EIF4G1 ZNF804A RACGAP1 H1-2 GTF3C1 CIAPIN1 ATP2B1 RRBP1 RTF1 ACLY PA2G4 MAP1S PKP2 DNM1L RIF1 SPECC1L NMD3 NOC2L EVA1A SMN1 SUPT5H PPFIBP1 TMOD3 DDX43 ENTR1 RTN4 SRSF2 CAMK1 APC HMGA1 IGSF5 TPP2 TET3 HS1BP3 EIF3F ACD RRP12 JMY OSBP GINM1 PSMD2 LRRFIP1 NELFE MYEF2 MAP1B NSUN2 TBC1D25 PRRC2B NCAPG ZC3HAV1 DTNB HSPB1 JPT1 BLTP1 SMARCAD1 PGM1 HSP90AA1 INTS12 MIOS OSTF1 PLCL1 PRP4K RER1 MIEF1 MTA1 AHNAK2 RP1L1 CBX1 RB1 CLASP2 MED24 IWS1 NCAPH2 PALM2AKAP2 RPS27 LNPEP THOC2 RRAS2 LAMTOR1 MCM2 FGD1 DAGLB TFDP1 RAD18 AKT1 SURF2 ATXN2 PAFAH1B2 PACSIN3 CRTC3 APEH PBX4 RAD23A SMC4 CCAR2 TPX2 CNN3 EIF4B TLE3 CSRP1 CLUH SLC39A6 SDAD1 LSR LUC7L3 RSF1 NOTCH2 ZFR EML4 KIAA1549L USP36 MDN1 MAF1 VPS13B WDR33 BNIP2 SMYD4 MAP7D1 USP14 ELMOD2 PI4K2A EIF2B4 RPL22L1 PARVA EAPP ACIN1 OSBPL8 GIGYF2 PPP2R3C IRF2BPL UBE2E2 NUFIP2 U2SURP FOXL2 NR2C2 ANLN ANKHD1 KIF21A RPS6 AASDH MSH6 PML PPP4R1 CAVIN1 STRN3 LIN54 SPEG PRKDC TOR1AIP1 PPWD1 USP32 NPM1 PNPLA8 CTDP1 FOXM1 MYLK SRSF7 DCK XRCC1 RPLP1 VPS50 RICTOR SPAG9 UBE2E3 TNS1 AEBP2 YY1 PRRC2C IFI16 EFHD2 TACC3 PRKRA ZFYVE19 MYO9A HSPA4 NCOA7 RPS3 RRP8 VCL LAT ARHGAP1 UFL1 TOMM22 WDHD1 SP1 TIMELESS FRYL SON TBATA PSMA3 ARL6IP4 PSMG4 FAM76B RANBP3 FOXO3 EMILIN2 ZBTB40 NUF2 USP5 CCDC88C TP53BP1 USP9X CAD CCNH ZNF639 SYNRG NUP214 IGSF10 ESF1 LMO7 NAA15 STIM1 DNMT3A ZEB1 CTTNBP2NL GRAMD1A ARHGAP29 SEC61B DDX42 USP15 MSRB2 ANKRD17 ATP2A2 PKP3 MYO1C AWAT2 CDC42EP4 CARMIL3 SPEN BAG6 UTP14A FRA10AC1 CFL2 PHRF1 FNBP1 PRR11 ESYT2 SH3GL1 SKIC2 UTP20 ZMYM5 RNF20 CIT ATG9A SUDS3 SCFD1 URI1 PHF3 SNAPC1 CLINT1 RBM12B CCDC97 PPHLN1 XRN2 PHLDB1 UPF3B ACAP2 CDCA8 CTTN COPB2 BRD1 DCAF6 MEPCE RALBP1 FKBP5 FOSL2 PRKCH DYNC1LI1 SLC29A2 NEXN CPSF6 C19orf44 ZNF841 NDRG2 TBC1D2B ASB8 LSM14A NACA STK39 TMEM40 PGRMC1 SLC4A7 SEC31A HNRNPU PRKAR2A USP47 CHD4 WDR70 PAK1 KDM2A NCK2 CCDC93 EIF4E2 E2F5 GIT2 UTP18 BRIP1 NGDN TRAFD1 CRYBG3 SEPTIN7 NCAPD3 SMARCC2 ERBIN DRP2 ATXN7L3 NCAPD2 KIF20A G3BP1 SLC12A2 LUC7L2 UBAP2L BZW1 ZC2HC1C FLII MYO18B SIPA1L1 PAK4 NSRP1 SLTM NFIB KRT18 LAMA1 SET DDX21 SMAD5 IGF2BP2 RAB11FIP5 GPKOW H1-4 NEDD1 EML1 RIN1 DOCK10 RBM10 LUZP1 MIER3 MORC2 RAB11FIP1 POLR3E TRIP12 RANGAP1 PRRC2A TERF2 ADSL BCL9L SIGLEC1 MYH9 MAP4K4 TJP2 SH3PXD2A DDX54 TRIO ACTN3 BLOC1S3 TPD52L2 RBM25 ARHGEF33 SLK ESCO1 GAB3 CLGN ZNF45 CASP1 XPC NRIP2 TSC22D4 HNRNPUL2 GTPBP1 NES KLC1 ARHGDIA MCRS1 BAIAP2L1 KIDINS220 CDC42EP1 RIOK1 RBM6 USP42 EIF5 CALD1 NEDD4L JAK1 TRAM1 UCKL1 CDC23 HMGXB4 TCEA1 HSPH1 RNF213 KCNF1 YJU2 TRIM28 EHD2 RIC1 CTNNB1 NAB2 SRSF10 ZNF326 GCFC2 ZNF540 RNF113A GRIN2C STARD10 NME1 TMCC1 EEF2K ZNF705A SART3 EIF3J SUV39H2 GTF3C4 PLEKHG1 PIEZO1 ZKSCAN1 MKRN2 DPF2 TASL PGRMC2 YTHDC2 CAPN13 KPNA3 TRPC3 RINT1 THOC5 TLN1 LASP1 PPP1R7 RBM34 WWC1 MPHOSPH10 SRRT F13B ZNF709 TRIM3 RAB12 UBXN2B SF3B2 ZNF609 BRD3 MTMR9 EPS8L3 ARFGAP2 TK1 CLCC1 TERF1 CD2BP2 CKAP5 ZYX FKBP15 MDC1 STAU2 EPC2 HDGF AAK1 CARMIL2 SF3B1 XRCC4 DOCK7 RAPH1 LAS1L COL6A1 ZBTB7A PPP4R2 TP53I11 GRIN1 PCNP PTPRG ARHGAP11A BYSL MBP PFDN4 GTF3C3 MYT1 FCHO2 KLHL32 JUND SUV39H1 DNAJC2 ZNF44 PTPN2 PXN RIOK2 SGTA TRA2B DDX20 ASMTL JCAD TFAP4 ADGRE2 MLF2 SLC9A1 PEX19 ARHGEF2 INO80 CABIN1 KPNA4 RPS3A EBAG9 EIF3A NOPCHAP1 ARID4B NUP98 TP53BP2 LIMA1 FTSJ3 PARG AKAP12 CHD7 PKN1 ATXN7L1 TBC1D15 PCM1 SLC39A10 SH3BP1 ZBTB21 MAP3K2 HMCN1 TFIP11 RREB1 ARID3A BCL11B PRPF3 LMNB1 ATF7IP2 DDX46 VDAC1 SYMPK HACD3 SEC62 DHX57 CHAF1B EAF1 NBN MYCBP2 PBK ABL2 PLEC PHC3 FBXO28 HMGA2 ARHGAP12 DENR RAB13 TAF3 ZMYM4 GPATCH1 RETREG3 SORBS3 NCAM1 PPIG TMX1 GLI3 CASP7 NAF1 ZNF208 SNX17 TMPO SNRNP70 RFFL SUMO1 SSH3 SRSF1 AMPD2 ETV3 ZNF532 RASAL2 TFE3 RANBP10 FIP1L1 SCRN2 POP4 EVI2B NSD2 GATAD2B VASP BIRC6 ALMS1 RBM15 SPATS2 KANSL3 STK4 STX7 EIF4G2 RIC8A

Column: Table1.XLSX-Inhibited_by_CX-4945-Gene_Names
Caption: Click here for additional data file
Genes (243): ANKRD17 CAD COIL LAT2 ARHGEF2 SPTBN1 NELFE RRP1B THUMPD1 BTK MISP TSC22D4 KIF23 CHAMP1 NAF1 ZC3H13 FNBP1L TOP2A CDCA8 PLCD3 NASP DDX21 REEP4 ABCF1 TJP1 ASMTL PTPN12 THRAP3 RALBP1 PPAN AHNAK ARID4B HNRNPA2B1 SLTM TRIM28 SLC4A1AP AKT1S1 LIG1 CD44 CCND2 RPRD2 MYBBP1A RBL1 AP3B1 MKI67 GATAD2B HUWE1 DNAJC1 KDM2A LARP7 SRRM1 RRP8 XPC NOLC1 TMPO DHX16 CIRSR PLEC PHRF1 ZC3H18 EEF1D ZBTB7A GIGYF2 SRPK2 RACGAP1 RFC1 SRSF11 TOP2B PPP6R3 MAP1A HNRNPA1 CHLSN RIN1 CALD1 ACLY BAIAP2L1 GBF1 LMNB1 TP53BP2 GPATCH2L SORBS3 NAP1L4 PRR12 STK10 FOXK2 ARHGEF16 BCLAF1 RELL1 SLC12A4 RAD18 SQSTM1 RP1L1 CTNND1 NUFIP2 BOD1L1 KPNA2 POLR3E LARP1 CARHSP1 PARD3 PPP1R7 KTN1 TRIM56 ATP2B1 KPNA3 MPHOSPH10 TOMM70 MYO18A RASAL2 MDC1 RICTOR OTUD4 SDE2 CCDC9B IWS1 FKBP15 PRCC CANX SMARCAD1 SRRM2 CHMP2B MEPCE SRSF9 NOP2 PARN EIF4B MFAP1 AATF TBC1D4 ARHGAP12 CTR9 ANLN EPB41L3 FLNC SPECC1L EIF3G RPS6 SURF2 ERCC5 DNAJC2 NOB1 EIF3J LEO1 PLEKHF1 SF3B2 CEP170 KIAA1143 CCDC86 CSDC2 TCOF1 DCAF6 RABL6 NDRG1 EXOSC9 LMNA TOR1AIP1 ZRANB2 BAG6 POLR2A FOXK1 RRAS2 RBM5 CDC42EP4 PCNP SRSF1 PTPN14 ADNP TJP2 OGFR PHIP LUZP1 SART1 MCM2 MORC2 NEXN RPTOR MAF1 CDK12 RIOK1 NOP56 HMGA1 EIF3A SDAD1 BAZ1B PDS5B PSIP1 G3BP1 GIT1 AKAP12 ESF1 SEC31A EPN2 TBC1D2B KPNA4 EIF4G1 TOP1 CPSF7 NOTCH2 DDX20 KRI1 PDLIM4 GATAD2A NFKB2 SRSF10 EIF5B ASAP1 SCAF1 NOP58 EZHIP NOL8 DKC1 EDC4 SCARF2 RSL1D1 F13B TERF2IP WDR44 IGSF5 NMD3 ARL6IP4 SSB RBM15 EPB41L2 PHC2 PRPF38B TIMELESS VIM WDR70 EIF2S2 DIDO1 RTN4 ZNF106 HIRIP3 SETX RETREG2 IRF2BP2 SF3B1 CNOT12 RNF113A RBM25 NUCKS1 ADD3 SMN1

Column: Table1.XLSX-Inhibited_Partial_Resue-Gene_Names
Caption: Click here for additional data file
Genes (51): MFAP1 OGFR MYO18A LIG1 DKC1 DIDO1 EXOSC9 IWS1 SRRM1 RABL6 KRI1 RPRD2 TBC1D2B RTN4 SRRM2 FOXK1 EIF5B KTN1 RELL1 DDX20 NOL8 EPN2 DNAJC1 NOP58 NOP56 HIRIP3 ABCF1 MAP1A AHNAK RFC1 CHAMP1 PTPN14 ASAP1 TCOF1 PRCC EZHIP RBM15 SMARCAD1 RNF113A EPB41L2 SSB SRPK2 CNOT12 FNBP1L NEXN DHX16 HUWE1 PPP6R3 CDCA8 NUCKS1 CHMP2B

Column: Table1.XLSX-Inhibited_Rescue-Gene_Names
Caption: Click here for additional data file
Genes (20): IWS1 KTN1 DKC1 KRI1 CNOT12 AHNAK MFAP1 ASAP1 DDX20 FNBP1L SRRM2 SRPK2 RPRD2 DIDO1 EPN2 RABL6 EPB41L2 CDCA8 OGFR RELL1

Column: Table3.XLSX-GeneMania_Input-GeneID
Caption: Click here for additional data file
Genes (24): AHNAK KTN1 EPB41L2 EIF3C ASAP1 EPN2 CDCA8 KDM5C DIDO1 RPRD2 RABL6 RELL1 KRI1 MFAP1 IWS1 SRRM2 EIF3CL OGFR DDX20 FNBP1L KDM5D SRPK2 DKC1 CNOT12

Column: Table3.XLSX-GeneMania_Network-Organism_H_sapiens
Caption: Click here for additional data file
Genes (35): CSNK2A1 PRPF38A EIF3G EPB41L2 KIAA1671 EIF3C RELL2 EIF3E CSNK2A2 PNN RRBP1 SPINK7 NOLC1 NAF1 MFAP1 DKC1 DIDO1 CNOT12 OGFRL1 EIF3A DDX20 SRPK2 CSNK2B KTN1 SHQ1 ETV3 SRRM1 SRRM2 WRAP53 EIF5 ASAP1 KDM5C AHNAK RPRD2 RPLP0

Column: Table3.XLSX-GeneMania_Network-Unnamed_1
Caption: Click here for additional data file
Genes (41): CSNK2B PNN KDM5C RPRD2 CNOT12 DIDO1 RPLP0 RABL6 DDX20 KDM5D RELL2 EIF3G CSNK2A2 EIF3A MFAP1 CSNK2A1 ASAP1 FNBP1L WRAP53 EIF5 OGFR SRRM2 SRPK2 NOLC1 KRI1 SRRM1 DKC1 AHNAK SHQ1 EPN2 EIF3C EIF3CL PRPF38A EPB41L2 CDCA8 IWS1 RELL1 OGFRL1 NAF1 KTN1 RRBP1
